Paper: PMC6974604
Gene lists read by software from the paper's tables and supplementary files (Rummagene). Names were converted to human gene symbols, whatever the organism studied; row order is not kept.

Column: 41431_2019_Article_523.nxml--Unnamed_9
Genes (8): COL4A4 COL4A5 COQ8B NPHP1 NPHS1 PAX2 TRPC6 WT1
